Paper: PMC10763849
Gene lists read by software from the paper's tables and supplementary files (Rummagene). Names were converted to human gene symbols, whatever the organism studied; row order is not kept.

Column: IENZ_39_2295241.nxml--Target
Caption: of Hit-3 on other HDAC enzymes was not as good as that of HDAC2 (**Table 2**)  The inhibitory effects of Hit-3 on other HDAC enzymesHDAC7HDAC8HDAC9HDAC10HDAC11
Genes (5): HDAC1, HDAC3, HDAC4, HDAC5, HDAC6

Column: IENZ_39_2295241.nxml--Target_1
Caption: of Hit-3 on other HDAC enzymes was not as good as that of HDAC2 (**Table 2**)  The inhibitory effects of Hit-3 on other HDAC enzymesHDAC7HDAC8HDAC9HDAC10HDAC11
Genes (5): HDAC10, HDAC11, HDAC7, HDAC8, HDAC9
